Gene lists read by software from the paper's tables and supplementary files (Rummagene). Names were converted to human gene symbols, whatever the organism studied; row order is not kept.

Genes (452): TMEM109 PRKX CYBB CNOT7 MAP3K11 FAM20C ICAM3 JUND MRPL55 LFNG FOSB TPCN1 CD109 SCARB2 ECHDC1 NCF4 GAPT ASH1L APLP2 DEDD2 STAT6 NCOR2 POLR2H RPL26 ULK1 RPS11 NFYC LYZ IDH2 IRGQ ABHD16A ABHD10 DDX19A RPS13 PTGS1 FAM53C WAC VPS4B NUCKS1 SETD2 NDUFA11 TADA3 POLR3K P2RX7 CRK NDUFA2 APOC2 EMP3 TBXAS1 PCBP2 GPCPD1 VAMP8 FRMD8 EMD GOLIM4 DDX3X APH1A PIGY MAPKAPK2 CCDC51 NOP53 CHEK2 VAT1 SP100 GPR34 CDC42SE1 ZSWIM6 TMEM52B NDUFS3 RNPEP DYRK2 MAN2B1 FMNL1 S100A11 MED26 NAGK AKAP11 UNC93B1 ATP13A1 SLAMF8 SLC43A2 COMT RBP1 CAPN15 PHLDA1 VDAC3 RPS8 FBXO9 GDI1 EEF2K KLHL8 MYCL STAU1 USP15 NUDT16 PGP AHI1 TOMM7 RPL37 RPS3 PRDM1 SLU7 MTSS1 CLPTM1L RPL22 PARP1 ATF5 HSPB1 PSMC6 MIDN IRAK1 ATL3 RPS9 MGAT4B RBM5 EIF4A1 RPL39 USP3 NFATC3 EIF3G RPSA LIPA RPS6 WHRN VMA21 TPI1 ITM2B SWAP70 HERC2 CLN6 APOE ELF4 PDCD11 CSNK1A1 TRA2A NUDT5 RPL13 BLVRB NME1 PEPD CDV3 GNA12 MAPK13 ZEB2 REXO2 POLR3GL SUSD1 AEBP2 LY96 ZBTB20 FBXW7 SCP2 SARAF TRIT1 HLA-E DHRS4 PHF7 DGKD BOP1 FGR JMY MITF NDUFB11 RNF10 FITM2 PRPF19 SLC7A8 RPL9 DEFB1 RPS27A DSE RPL18 FXYD6 ATP6AP2 DDB1 AP2S1 TAGLN2 COX8A RPL6 LIMS1 BTF3 RSF1 CDK4 ADI1 MAFK DBI HSD17B4 LSMEM2 GMPS PDLIM7 TRIP12 TM9SF3 RSRC1 ABCC3 BSG IGFLR1 ITGB1 AKR1A1 TIPARP HNRNPH1 GLOD4 FDXR KHNYN CEBPD HTT STXBP4 RPL24 BCAP31 MRPL19 VKORC1 TENT5A IVD ARMH1 M1AP MCCC1 CD2BP2 CRIP1 JARID2 TGFB1 AHRR ACE RPL3 RPL13A RRM1 POLA1 RBM8A CD300C RELT PRDX4 VSTM1 MRPS18C CALR MDH1 ATP5IF1 SIRT1 HFE TIMCC BCL2L12 TBL1XR1 RANBP2 FAM120AOS LMNA SPINT1 ATP5MC1 EPM2A MRPL33 UQCRQ ASXL1 SAMHD1 SNX13 TMEM14C YAF2 TLR8 SLC48A1 SMAD3 CBX1 RPS10 GATB CMKLR1 GSN CHMP1A RASSF2 TMEM70 MRM2 CHD4 YWHAZ FNDC10 VASP EIF2B3 SYN1 CFP YWHAG C14orf119 RPL11 APMAP HMGA1 ITGB2 MIMS2 TBC1D5 HSPA8 VPS13A PHLDA3 N4BP2L2 ST3GAL5 TMEM230 IMP3 CTBP2 MRPL43 CFD RPLP1 NADK PRNP PYURF HSPE1 CBX5 RPS4X SYTL1 DIAPH1 PEMT PABPC1 DBNL LSM7 NDUFC2 CYP2S1 GAPDH STK24 LOC728392 KANSL3 C19orf38 S100A10 VIPAS39 NDUFB7 VSIR BST2 SOD1 MEGF8 PXMP2 RPS14 ABHD2 TXNDC17 CACYBP SLC39A13 CD37 ANXA1 LAMTOR2 SLC12A6 NPC2 HIPK2 KLRG1 FLNB COX7B CD81 GAB2 ZNF326 EP300 ANP32E CBFA2T3 RPL28 EEF2 SLIRP DENND11 TLE4 ORAI2 CNPY2 UBA52 NACA TNFSF13B UBXN1 ALDH3A2 PITPNA CPED1 DCP2 TOMM40 SPAG9 NUDCD3 CALM1 OLR1 RPL37A MICALL1 RPL8 EEF1G AHR RSU1 EMC2 PLCG2 INPP5D CAPN2 MTPN PRKDC FADS1 SSR1 SPOUT1 ACVR2A FGFBP2 KIAA0930 TUBGCP3 ERGIC2 LMAN1 INTS10 LAPTM5 SAMD1 UQCR11 ERCC6 TUBA1B SYF2 SPG21 DHX38 PCBD1 RBFA CARD16 AKR1C3 PANK3 RPS3A POLD2 FUS SERF2 FBRSL1 WAPL SH3TC1 FAM78A ME1 STK38L UEVLD PLCG1 CUX1 PLD3 CSNK1D PDIA6 GNS RPS12 FNIP1 SKIL BRIX1 GPNMB SPDYE1 FAU RNF103 CTSC VPS45 NCBP3 SLC35F6 ZNF655 EZR A2M PLCB2 CALM2 RPS24 DNAJC10 FBXO4 RPL27A PLEC MED13L RPL12 CISD1 R3HDM4 NDUFB8 IKZF1 ADAM8 APOC1 HCFC2 MFSD1 RARA NLN MCUB DCTD NDUFA3 CLIC1 FADS2 RPS2 LUZP1 MRPL18 PIK3R5
Column: 41598_2025_28969_MOESM4_ESM.xlsx-ST_3A_DE_genes_Ctrl-Supplementary_Table_3A_-_Differentially_expressed_genes

Genes (823): ACAP2 STOM GALNT6 CTSL SH3BP5 NOTCH2 FKBP15 POU2F2 CST3 ADAMDEC1 TAGLN2 LILRB3 TLR4 IFT56 ACVR2A EIF3A GGT5 ZNF622 KCTD10 RPS20 NRDC DDX24 GNS LENG1 POLR2D P2RX7 C9orf72 TM4SF1 PURB E2F3 SWT1 C22orf42 C1orf115 NDUFA2 RPS6 ZNF746 EIF3F LGALS3 GPBP1 RBPJ SEC62 GDF9 RIF1 UBALD2 PDCD11 SEC11A BRCA2 JAK1 NOP53 BTG2 NDUFC2 HNRNPH1 CCNL1 ASB8 RPL17 RPL29 FLOT2 XPO1 SERBP1 YWHAG PSMD2 EIF3G NFYC ADAM8 ALCAM CARD8 CDV3 SUMO3 NDST1 RPS11 TMBIM4 TXNDC17 EIF3K GAPT CSF3R NSL1 HNRNPAB SECISBP2 NADK SORT1 RPL13 CETN3 MT1F KIAA0753 EMD PMAIP1 TMCC3 HNRNPU GLRX3 HLA-DRB1 MBOAT7 RPS7 WAS TARS1 MAFK APOBEC3A PPIA RPL10 H2BC21 HDGFL2 AAK1 MCEMP1 SET U2AF1 NDUFA3 ELMO2 TCERG1 DAB2 KLF7 USP11 ULK1 ANKRD1 STAC SLAMF1 RBCK1 SF3B5 CALR FUS CCND3 RPL15 TNFRSF8 ANXA1 HNRNPD LGALS1 SPRED2 PRDM1 CD14 DOCK4 HLA-E CALM1 RAN TNFSF8 TAMALIN EIF4A1 KDM3B MAPK13 TNS1 DDX39B ADGRE3 DGKD ABRAXAS2 SLC1A5 QSOX1 RPL39 DDIT3 IPO5 RGS1 RSPH9 C19orf12 GPSM1 BAZ1B MICU1 LIF MPP1 RPS5 ZBTB37 SYN1 IFITM2 ATF4 PCBP2 UQCRC2 RPL32 EPB41L3 RPS9 TMEM9 ITPRID2 NSA2 UBAC2 HCST LASP1 IFI27L1 POU2F1 S100A10 SRSF5 MGAT4B HIF1A IRAK1 TLN1 CCT6A GLRX MAP1S LAD1 RAB29 RPL4 ZFAND2A RABAC1 CARD16 CD109 MEGF9 KDM4B RAB13 SLC4A8 CCM2 RASSF4 TNFRSF6B PRPF19 CCDC9 TBCB ZNF292 CSDE1 UBXN1 C5orf24 LIMD2 RPL27A ALOX5AP RPL31 LRP10 TOMM20 POLR2L MEF2A KLHL5 MGAT4A RPLP1 CLCF1 TBC1D14 VAMP4 SLC25A13 MMP25 SLC17A5 RPL8 USB1 LFNG IL17RA TEPSIN FBXO2 GTF2IRD2B NPTN BIN1 H1-10 MPRIP LAMTOR2 PTPRC PLSCR1 TNFSF14 PDE4A DDX3X HADHA DSTN CTSB C6orf62 ZNF654 EEF2 OLR1 SCARB2 MARCHF9 PABPN1 RPS3 TES SLAMF8 CHD4 UBA52 CCM2L MMP24-AS1-EDEM2 WDR54 ZBTB38 ESPL1 EIF3D PSIP1 PRNP RPL7A CCDC71L SLC75A1 NBR1 KLF9 MED26 ZNF513 CKAP2L AGAP2 H2BC12 RPL9 ARHGEF17 NLRP2 SLC2A11 RBBP6 CDKN2D NFKBID RPS15 SERPINB6 TTC33 ICOSLG PPRC1 RRBP1 HCAR3 ERP29 TPI1 MAT2A PLXNC1 CAPN2 MVP MATR3 IRAK4 LILRA3 TRA2A FCMR C1QTNF1 MAP3K1 ATP5IF1 RPSA GPX1 FBL S100A9 SSTR2 TSR3 RPS13 PTMA MAPK6 ACVR1B GNA15 ARF6 KHNYN ATP5MG TAF1D FAM32A ITGB3 COX7C PLEKHG2 NT5C2 DNAAF19 HMGA1 SLC25A37 CBX1 PFDN5 PHF19 PFN2 RPL26 VAV1 HLA-DRA SH2B3 ELOF1 ADAMTS14 ZNF660 CTNNBL1 DYNC2H1 CD86 WHRN RPS21 PTRHD1 SCG5 SNN CHCHD7 PSME4 CSTA ETFB RPL18 CD58 IL3RA SERPINH1 RPL37 FAM124A ZDHHC12 CD37 ATP6V1F CRIP1 TUBA1B OS9 SENP6 AP1S2 RPS23 DNM2 HSPA6 CTSZ FCGR2A MMP14 RPL11 MZT2A MAPK1 ALYREF SPTLC2 FAU PHF11 BORCS7 CD82 FCER1G DOCK5 ZMYND8 FBXW7 PARVB BST2 TPRA1 HCFC1 MED13L RPS8 ST3GAL1 RPS16 PIK3R5 MINDY2 GALNS CEBPZ ICAM3 SRSF1 SNRPD2 LAPTM4A SRSF11 RPL34 PSME3 ZNF326 OXA1L SACK1G CD226 ZNF559 GNA11 NAP1L1 SLC25A3 FXYD6 UGP2 CEBPG EMP3 TPT1 BASP1 PCGF3 DNAJC10 AKR1B1 PMEPA1 S100P CWC25 MXD1 NACA2 RETREG1 GPANK1 SRRM2 DESI2 MED15 RPL13A NCOR2 RPS27 PTPN2 SLC11A1 ACSS2 CA12 COLGALT1 HLCS PID1 SPEN MAP3K21 STK40 CAMKK2 MYO5B TIMM9 GPCPD1 GPR68 SBF2 P2RY6 CCL19 FAM193A RPL36 PIEZO1 ABCF1 ZFP41 LOC728392 TSEN34 NDUFA9 RETN HK2 CAP1 UBL7 RPL18A PCNP APC FAM20A PINK1 HAT1 EIF2S3 HSPA1A MPZL1 CNTROB ARHGAP21 PAPSS1 HIBCH LOC102724594 RPL23 SLC16A10 PLEKHO1 SUPT20H CAPG PSME2 NACA MRPL53 CHMP4B EIF3H RPLP0 EMILIN1 EIF3E SLTM MTHFD1L RPS15A QARS1 TMEM185B PHC2 EIF3L TGFA BSG YBX1 SFPQ RPL12 TLR1 ZBED6 RPS29 HNRNPA3 SNX27 ALDH9A1 MET MOB3B TSPAN14 NDP IRF1 BRD4 CD40 CDCA4 CPQ BNIP3 YME1L1 VSIR IL4I1 DEFB1 EIF5 DNER HAGH CYP1B1 SERPINA1 COX4I1 KMT2D LARP4B TGFB1 UQCRC1 HRH2 TCIRG1 BRD2 SLC25A33 RPS18 RPL19 PYGL CYTH4 MIA3 BYSL POC1A EEF1B2 SLC16A3 RAC2 PUM2 CAPN15 RPS3A LIMS1 LPP MT1X RPL10A PDGFA SSH2 EEF1D RPS2 STIP1 IRF2 GDI2 TMEM45B SSR3 SEPTIN10 TUG1 TRIO YIPF2 EEF1G NUCKS1 FADS1 CD93 CDKN1B SPAG9 RBBP8 MAST4 PILRA GNG10 HBEGF HLA-DQB1 GRK6 CD63 TNIK AGFG1 AKAP13 MYO1B ARNT2 PTOV1 THEMIS2 STING1 TFPI2 SELENOW USP32 RPL7 MSL2 SLC9A1 ZDHHC3 NME7 JOSD1 SBNO2 MRPL43 PNKD RPL38 HTT CWF19L1 ZNF316 SNRPB PRKAR1A ZNF91 IKZF1 SPTY2D1 GK5 IFNAR1 NRBF2 NIBAN2 CDC42EP2 RUBCNL RHBDF2 ISG20 RPL37A TFDP1 VAC14 SMIM3 RNPS1 TGOLN2 HIVEP3 DNAJC2 PGAM1 FOSL2 KDELR3 POFUT1 NECTIN2 CCNI RHOH ARID3A DDX17 MAX FKBP4 CPNE2 TRIB1 ERCC6 TRIM23 TIPARP ARIH2 PTAFR STX7 SAP30BP TMEM94 CFD H1-0 NUCLEOLIN UBE3A SOWAHC HEATR6 ECE1 PRDX2 TECPR2 NELFCD TUBB CCNY CLK1 DPYD EIF1AX NSFL1C VIM HNRNPA1 ITGB8 RPL41 LAMP1 MARCHF2 HSPA9 CD151 RAB27A LGALS8 CSNK1D SLC39A1 MYL12A RPLP2 RPL35 FPGS CALM3 EIF4B CCT5 ARLN MT1G FPR1 DOK3 ARMH1 NOTCH1 SRRM1 ICAM4 RPS24 CARS1 SMAD3 RRN3 C2CD3 PABPC1 SLC24A3 BIRC2 ILF3 NOTCH2NLB RPL3 UNC13D EIF3CL TOMM7 C3 RPS4X FOSB ANPEP SLC30A1 HDAC7 LILRB1 ASAP1 MT1M HNRNPK KLF10 GPATCH2L LILRB2 MYO9B RPL14 TCEAL8 RACK1 MPHOSPH8 IRS2 RPL5 MRPL33 AFTPH ATOX1 WAPL ACADSB HMGN2 VKORC1 PLEKHJ1 RPS17 PNPLA6 RPL22 DAP3 MMP9 PRPF40A RPL35A SIGLEC7 EIF3J UBE2W CLU ITPR2 RAB31 RPL6 CD74 TMEM200B MARS1 SLA RPS27A DBNL LRRC25 GNAI2 ARHGAP26 FGR RFTN1 RPL36A PRR29 BCL2L13 BTF3 LILRB4 TUBA1A SNF8 PMP22 UBA2 RPL28 RPS12 PDPN PPP1R18 KIFC3 LMAN2 SAR1A TRAF3 IQGAP2 SQSTM1 OASL LMTK1 PLEC CYP3A5 SYNJ2 SRSF6 ANKRD22 RPS28 VNN2 CTTN RPL21 HIGD2A DUSP2 TCEAL9 LMNB1 GJA3 PTPN23 FAM120AOS YWHAZ TNFRSF1B RPS25 CTSH UCP2 RPL24 H2AC18 TREML2 MBD4 DSC2 HDAC1 LMNA SLC25A6 TUBA1C RPS14 PRKACA EIF1 HSPB1 CLEC2B CD163 CYLD IL7R APP UBE2Z EZR MTERF4 SLC16A7 TLR8 TSG101 ATN1 RPL27 TMEM230 ERO1A SKIL N4BP2 CHD2 RPS10 CPM
Column: 41598_2025_28969_MOESM4_ESM.xlsx-ST_3B_DE_genes_24hrs-Supplementary_Table_3B_-_Differentially_expressed_genes

Paper: PMC12645022
